Paper: PMC7240052
Gene lists read by software from the paper's tables and supplementary files (Rummagene). Names were converted to human gene symbols, whatever the organism studied; row order is not kept.

Column: Table_1.xlsx-Sheet1-Gene_names
Caption: A total of 182 candidate target genes were identified (**Supplementary Table 1**)  The identified 175 potential targets of resveratrol  Click here for additional data file
Genes (147): AAGAB ABCC3 ADIPOR1 ADIPOR2 AGTR1 AHR AHSA1 AKT1 ALB ALOX15 ALOX5 APAF1 APP BAK1 BAX BBC3 BCAM BCL2 BCL2A1 BCL2L1 BCL2L11 BIRC3 BIRC5 BRCA1 BSG C5AR1 CASP3 CASP9 CBR1 CCL2 CCNB1 CCND1 CCND2 CCNE1 CCNE2 CCR2 CD28 CD320 CD80 CDC42 CDK1 CDK4 CDK6 CDK7 CDKN1A CFLAR CLEC14A CREBZF CRP CSNK2A1 CTNNB1 CXCL8 CYP19A1 CYP1A1 CYP1B1 CYP3A4 DDIT3 DUOX2 EDN1 EIF2S1 EIF6 ESR1 FOS FOXO1 GCH1 GJA1 HERC5 HGF HSP90AA1 HSPA5 IGF1R IL10 IL17B IL1A IL1B IL6 ITGA5 ITGB3 JAK1 KHSRP LGSN MAOB MAPK1 MAPK3 MAPK8 MCL1 MGAM MMP2 MMP9 MTNR1A MTNR1B MTOR MYC NCOA2 NFE2L2 NFKBIA NQO1 NQO2 NR1H3 NR1I2 NTRK1 PI4K2B PLAT PMAIP1 PON1 PPARA PPARG PRKACA PRKAG2 PRKCA PRKCB PRKCD PRKD1 PTEN PTGES2 PTGS1 PTGS2 PTPN1 PYGO1 RELA RPS6 RUNX1T1 SIRT1 SIRT2 SLC2A1 SLC2A4 SNCA SOD2 SPARC SREBF1 STAT1 STAT3 SULT1E1 TEP1 TGFA TGFB1 TNF TNFRSF10A TNFRSF10B TNFSF10 TP53 TTR VEGFA XDH XIAP XRCC6 YARS1
